Paper: PMC1523200
Source: Rummagene, which extracts columns of genes from supplementary tables. Genes are given as human symbols even where the study used another organism, and not in the table's order.

Column: 1471-213X-6-20-S5.xls-feeder_vs_ES-Symbol
Caption: 19 potential markers (Figure 3) and identified several hundred potential markers as shown in **Additional file 5**  Additional File 5Genes that are specifically expressed in human fibroblast feeders as compared to hESCs and EBs  Click here for file
Genes (840): ABCC3, ABHD12, ACP2, ACSL1, ACTA2, ACTN1, ACTN4, ACVR1, ADAM9, ADAMTS1, ADAMTS5, ADGRA2, ADI1, ADIRF, ADM, ADORA2B, ADPRHL1, AEBP1, AFAP1, AHI1, AJUBA, AK1, AK2, ALCAM, ALDH1A1, ALKBH3, ALPK2, AMFR, AMIGO2, ANGPT1, ANGPTL2, ANKRD13A, ANLN, ANPEP, ANTXR1, ANTXR2, ANXA1, ANXA11, ANXA2, ANXA4, ANXA6, AP1S2, AP5S1, APOBEC3B, APPL2, ARF4, ARHGDIA, ARHGDIB, ARHGEF17, ARHGEF25, ARHGEF28, ARL2BP, ARL6IP5, ARMCX1, ARNT2, ARPC1B, ASAP2, ASB5, ASIC1, ASPH, ASPN, ASXL1, ATF6, ATF6B, ATL1, ATOH8, ATP10D, ATP2B1, ATP6V0E1, ATXN1, AXL, B2M, B3GALNT1, B4GALT1, BACE1, BAD, BAG2, BAG3, BCAP29, BDNF, BEND6, BGN, BID, BMI1, BMP1, BTBD6, C1D, C1QTNF5, C1QTNF6, C1R, C1S, C5, CA12, CACNA1C, CADM1, CALU, CAMK2D, CAP2, CAPN2, CAPZA1, CARD9, CASP4, CASP7, CAST, CAT, CAV1, CAV2, CAVIN3, CBR1, CBR3, CCDC50, CCDC80, CCL2, CCN1, CCN2, CCNE2, CD109, CD151, CD164, CD248, CD47, CD58, CD59, CD63, CD99, CD99L2, CDC42EP1, CDC42EP2, CDC42EP3, CDC42EP5, CDH11, CDH2, CDKN1A, CDKN2A, CEBPD, CEMIP, CEND1, CFL2, CHURC1, CIB1, CITED2, CKAP4, CLEC11A, CLEC3B, CLIC1, CLIP3, CLTB, CMPK1, CNTNAP1, COL11A1, COL12A1, COL15A1, COL16A1, COL1A1, COL1A2, COL3A1, COL4A2, COL5A1, COL5A2, COL6A1, COL6A2, COL6A3, COL7A1, COL8A1, COL8A2, COLEC12, COMMD3, COMT, COPZ2, COTL1, COX7A1, CPA4, CPNE2, CPQ, CREB3, CREB3L1, CRIM1, CRIP1, CRTAP, CRYAB, CRYBB2, CRYZ, CSPG4, CSRP1, CST3, CTBS, CTHRC1, CTIF, CTSA, CTSB, CTSK, CTSL, CTSO, CTSZ, CXCL12, CYB5R1, CYBRD1, CYTH3, DAAM2, DAB2, DAP, DAZAP2, DBNL, DCBLD1, DCN, DCTN3, DDAH1, DDIT3, DDR2, DEGS1, DKK1, DKK3, DLK2, DLX1, DLX2, DNAJB4, DNAJC3, DNASE1L1, DPP7, DSEL, DSTN, DUSP1, DUSP10, DUSP14, DUSP5, DYNLT3, DYRK4, ECM1, EDEM1, EDN1, EDNRA, EFEMP2, EGR1, EHD1, EHD2, EHD3, ELAPOR1, ELF1, ELF4, ELL2, ELOVL1, EMILIN1, EMP1, EMP3, ENG, ENPP2, EPS8, ERBIN, ERMAP, ETHE1, EVC, EXT1, EXT2, F10, F2R, F3, FADS3, FAM167A, FAM20C, FAM50B, FAM89B, FAP, FBLN1, FBLN5, FBN1, FBN2, FBXL3, FBXO4, FCMR, FGF2, FGF5, FGFRL1, FHL1, FHL2, FKBP7, FKBP9, FLI1, FMN2, FN1, FNDC3B, FOSL2, FOXC1, FOXD1, FRMD6, FSTL1, FSTL3, FZD6, G6PD, GABARAPL1, GADD45A, GADD45B, GAS1, GAS6, GATA3, GBA1, GBE1, GBP3, GCLM, GDF15, GDF5, GFRA1, GLIPR1, GLIPR2, GLRB, GLRX, GLRX2, GLS, GLT8D1, GNA11, GNAZ, GNG11, GNG12, GNPDA2, GOLGA3, GOLIM4, GOPC, GP1BB, GPC1, GPNMB, GRAMD2B, GREM1, GRK5, GSDME, GSN, GSTM1, GYPC, H2AJ, H4C14, HACD1, HCFC2, HECA, HERPUD1, HIVEP2, HLA-E, HOMER3, HOXA10, HOXA11, HOXA7, HOXB2, HOXC10, HOXD11, HPCAL1, HSD17B2, HSD3B7, HSPA13, HSPA5, HSPB1, HSPB3, HSPB7, HYI, IDS, IFI16, IFI27L2, IFI35, IFI6, IFIT1, IFIT2, IFITM2, IFITM3, IGFBP3, IGFBP4, IGFBP5, IGFBP6, IGFBP7, IL10RB, IL11, IL11RA, IL13RA1, IL15, IL1B, IL6, IL7R, ILK, INHBA, INPP1, INPP4B, IPO13, IRF9, ISL1, ISL2, ITGA11, ITGA5, ITGB1, ITGB1BP1, ITPRID2, JAK1, JAZF1, JDP2, JOSD2, KAZALD1, KCNJ2, KCNMA1, KCTD20, KDELR2, KDELR3, KIFC3, KISS1, KLF2, KLF9, KRT10, KRT17, KRTAP1-5, KRTAP3-1, KRTAP4-12, LACTB, LAMA4, LAMB1, LAMB2, LEPROT, LGALS1, LGALS3, LGALS8, LHFPL6, LIG4, LIMA1, LIMS2, LIN7A, LIPA, LMAN1, LMCD1, LMNA, LOX, LOXL1, LOXL2, LOXL4, LPXN, LRP10, LRRC17, LRRFIP2, LRRN3, LTBP2, LTBR, LUM, LXN, LY6E, LYL1, MAB21L1, MACROH2A1, MAMLD1, MAN2A2, MAP1A, MAP1LC3A, MAP3K2, MAP3K20, MAP3K7CL, MAPK1, MAPK3, MASP1, MBNL1, MBNL2, ME1, MED8, MEF2C, MEGF6, MEIS1, MEIS2, MFAP5, MGARP, MIMS2, MITF, MME, MMP1, MMP14, MMP19, MMP2, MOXD1, MPC1, MPZL1, MR1, MRAS, MRC2, MSRA, MSX1, MT2A, MTMR6, MVP, MX1, MYD88, MYDGF, MYL5, MYL9, MYLK, MYO1B, MYOF, NAP1L5, NBL1, NDRG1, NDUFB3, NEDD4, NEDD9, NEK6, NEXN, NFIC, NFKB1, NGF, NHERF2, NHLH2, NIBAN1, NID2, NIN, NKIRAS1, NNMT, NNT, NPDC1, NQO1, NR3C1, NSF, NT5E, NTF3, NUCB2, NUP98, OAS3, OLFML1, OLR1, OSBPL5, OSR2, OXTR, P3H1, P3H3, P4HA1, P4HA2, PAM, PAMR1, PAPPA, PAPSS2, PARVA, PBK, PBLD, PC, PCBP4, PCDH18, PCOLCE, PCYT1A, PDE1C, PDGFC, PDGFD, PDGFRA, PDGFRB, PDIA3, PDLIM2, PDZRN3, PEA15, PGBD3, PHC2, PHLDA2, PHTF2, PICALM, PLA2G15, PLA2G4C, PLAC8, PLAGL1, PLAT, PLAU, PLAUR, PLIN3, PLK2, PLOD1, PLOD3, PLP2, PLSCR4, PLXNB2, PMM1, PMP22, PNKD, PODN, POPDC3, PPARG, PPIB, PPIC, PPME1, PPP1R18, PPP1R3C, PPP2R5C, PPP3CC, PRAF2, PRDM1, PRELP, PRKD1, PRNP, PRRX1, PRSS23, PSG5, PSG7, PSMB8, PSMB9, PSTPIP2, PTGER1, PTGES, PTGS1, PTGS2, PTP4A2, PTPRM, PTX3, PURA, PVR, PXDC1, PXDN, QSOX1, RAB11FIP5, RAB22A, RAB32, RAI1, RALB, RAMP1, RAP1A, RAP1B, RARB, RASSF1, RBM24, RBMS2, RBMS3, RCAN1, RCN1, RCN3, RDH10, RECK, REG4, REV3L, RFTN1, RGCC, RGL1, RGS20, RGS3, RGS4, RHOBTB3, RHOC, RIN1, RIN2, RIPK1, RIPOR2, RNASE4, RND3, RNF213, RNH1, ROCK2, RPP30, RRAGB, RRAS, RSU1, RTL3, RTL8C, RUNX1, RUNX3, RWDD2B, S100A16, S100A4, S100A6, SACS, SAMD4A, SBDS, SBSPON, SCARA3, SCARF2, SCML1, SCN1B, SDC1, SDC2, SDC4, SDSL, SEC14L2, SEC22B, SEC23A, SEC24D, SELENOM, SELENOS, SEMA3B, SEMA3C, SEMA5A, SEPTIN7, SERINC2, SERINC3, SERPINB7, SERPINB8, SERPINE1, SERPINF1, SERTAD1, SGCB, SGCD, SGCE, SGK1, SH3BGRL3, SH3RF1, SHOX, SIAE, SIL1, SIRPA, SLC16A3, SLC20A2, SLC22A4, SLC24A3, SLC2A10, SLC35A3, SLC35B3, SLC35D1, SLC39A13, SLC39A4, SLC39A7, SLC39A9, SLC67A1, SLC9D1, SLIT2, SMAD3, SMARCA2, SMARCD3, SMPD1, SMPDL3A, SMTN, SMYD2, SNAI2, SNTB2, SNX7, SP110, SPARC, SPHK1, SPON2, SPPL2A, SPR, SQSTM1, SRPX, SRPX2, SSH1, SSTR1, ST3GAL4, ST3GAL5, ST7L, STAMBPL1, STARD13, STK17B, STK38, STMN2, STOM, STOML1, STS, STX12, SUCLG2, SULF1, SYNC, SYNE1, SYNE3, SYNGR1, SYT11, SYTL2, TACC1, TAGLN, TAGLN2, TAP1, TAPBP, TAX1BP3, TBC1D10A, TBC1D20, TBX15, TBX3, TCEAL1, TCIRG1, TES, TEX2, TGFB1I1, TGFB2, TGFBI, TGOLN2, THBS1, THBS2, THBS3, TICAM1, TIMP1, TIMP2, TIMP3, TINAGL1, TK2, TLE4, TLN1, TMBIM1, TMED7, TMED9, TMEM237, TMEM47, TMEM50B, TMEM9B, TMSB4X, TNC, TNFAIP6, TNFRSF11B, TNFRSF12A, TNFRSF14, TNFRSF19, TNFRSF1A, TNFRSF6B, TNFSF12, TNFSF4, TNS2, TNS3, TOM1L2, TOX2, TPBG, TPM2, TRADD, TRAM1, TRIB3, TRIM16, TRIM4, TRIM7, TSHZ1, TSPAN10, TSPAN4, TSPAN5, TSPO, TTC3, TUFT1, TWF1, TWIST1, TWIST2, TWSG1, TXNRD1, UAP1, UBA7, UBE2J1, UFM1, VAMP5, VEGFC, VIM, VPS36, WASHC3, WFDC1, WIPF1, WNT2, WNT5A, WNT5B, YAF2, YIPF5, YPEL5, ZBTB20, ZDHHC2, ZEB1, ZFHX3, ZHX1, ZHX3, ZNF226, ZNF25, ZNF655, ZYX

Column: 1471-213X-6-20.nxml--Symbol
Caption: MPSS and EST scan and generated array data to make lists of hESC-specific genes [**5**]  Genes which are differentially expressed at higher levels in EBs than in hESCsRELNSSTSLC40A1IGF2SLNDCNANXA8AQP1APOBAHSGNID2FGBLUMMGPTHBDSERPINA1HAND1HBE1TTRHBG2COL2A1KIAA0977AFPCOL3A1IGFBP3PAX6APOA1FRZBSPON2CEBPDDLK1RDC1BMP4PITX2ACTA2GAS1AGTRL1COL5A1CDKN1CCXCL14DOK4ARHGDIBFLRT2MSX1
Genes (42): ACTA2, AFP, AHSG, ANXA8, APLNR, APOA1, APOB, AQP1, ARHGDIB, BMP4, CDKN1C, CEBPD, COL2A1, COL3A1, COL5A1, CXCL14, DCN, DLK1, DOK4, FGB, FLRT2, FRZB, GAS1, HAND1, HBE1, HBG2, IGF2, IGFBP3, LUM, MGP, MSX1, NID2, PAX6, PITX2, RELN, SERPINA1, SLC40A1, SLN, SPON2, SST, THBD, TTR

Column: 1471-213X-6-20-S4.xls-BG01V_high_3_folds-131_BGV_and-Symbol
Caption: lines examined, although hESC specific genes continued to be expressed at high levels (see **Additional file 4**)  Additional File 4Genes that are expressed more than 3-fold higher in BG01V than in BG01  Click here for file
Genes (110): ABCG2, ABHD12B, ACTA2, ALKBH3, ALPK2, ANXA1, ANXA3, APLNR, AQP1, ASB9, BMI1, BMP4, BMP7, CA2, CCDC80, CDC14B, CDX2, CEL, CFC1, COL7A1, COLGALT2, CRHBP, CSRP1, CTHRC1, CXCL14, CYP1B1, DHRS2, DNAJA4, DOK4, DYNC1I1, EGR1, ENSA, ENTPD2, FA2H, FGF18, FKBP2, FOS, FST, GAD1, GAS7, GBX2, GPR83, GRP, GYPC, H2BC5, H4C14, H4C4, HAND1, HAS2, HOXB2, HPGD, IL32, IRX1, IRX2, KCNN2, LEF1, LHFPL6, LRFN5, MAGEA6, MAOA, MASP1, MBNL3, MCHR1, MRPL47, MSX1, MYL10, NDRG1, NID2, NME5, NNMT, NPY, NR0B1, NTS, PAPPA, PCDHB5, PDCD2, PKIB, PMP22, PPP2R5C, PRAC1, PROS1, RBP1, RPRM, SCML1, SEPTIN7, SERPINE2, SLC16A3, SLC2A1, SMYD2, SNAI2, SOX15, SPINK2, SPON1, SPP1, TBX3, TCF7, TDP2, TEK, TFPI, TIMP3, TNC, TTC29, WNT10B, WNT3, WNT3A, WNT5A, WNT5B, ZC3HAV1, ZFHX3, ZNF600
